Paper: PMC9763391
Source: Rummagene, which extracts columns of genes from supplementary tables. Genes are given as human symbols even where the study used another organism, and not in the table's order.

Column: 41598_2022_26496_MOESM1_ESM.pdf-1-gene_name
Caption: All except three SNPs associated with RFI were located in a **1**  Supplementary Information 1
Genes (11): CALHM6, CD5, CXCL11, GNG10, IFNAR1, IRF2, LXN, MARCO, PPP3CA, SNX10, SRGN

Column: 41598_2022_26496_MOESM1_ESM.pdf-19-SYMBOL
Caption: All except three SNPs associated with RFI were located in a **1**  Supplementary Information 1
Genes (6): AHR, CDCA7L, DNAH11, MACC1, POLR1F, RAPGEF5
